Paper: PMC6353904
Source: Rummagene, which extracts columns of genes from supplementary tables. Genes are given as human symbols even where the study used another organism, and not in the table's order.

Column: 41467_2019_8332_MOESM2_ESM.xlsx-Supplementary_data_1_txt-Genes_in_IL-10_negative_populations_correlated_with_IL-10_levels_in_double_positive_cells
Caption: Supplementary Data 1
Genes (85): ADIPOR2 ADO AP4S1 AREG B3GALT2 BATF3 BCOR CDKN2D CISD3 CLK3 CTLA4 DDIT4 DHCR7 DHTKD1 DUSP6 EIF2AK2 EIF3F EPAS1 ETNK1 FAIM FAM53A FBXL17 FDFT1 FKBP5 FOSL2 GAD1 HEG1 HMGCR HMGCS1 ID3 IDI1 IER5L INPP5F INTS6 KISS1R KLHDC4 LDLR LIMK2 LRRC8C MAP3K2 MAST4 METAP1D MON1B MSMO1 MT1F NPC1 NR3C1 NRIP1 NT5DC1 OTUD1 PABIR1 PEX26 PMEPA1 PPP2R2A PTGR3 PYROXD1 RAB3B RAPGEF2 RASGRF2 RBKS RDH11 RIMKLB RLF RMI2 RNF19A RTL6 SCD SEC24A SEPTIN7 SHF SLC2A3 SLC30A1 SLC39A10 SRSF3 SYTL3 TAGAP TCFL5 TMEM254 TMEM65 TRAF3IP2 TUSC1 ZDHHC18 ZNF664 ZNF677 ZNRF1
